Source: Rummagene, which extracts columns of genes from supplementary tables. Genes are given as human symbols even where the study used another organism, and not in the table's order.

Genes (1013): A1BG, AARSD1, AASS, ABCA1, ABCA8, ABHD11, ABHD3, ABLIM3, ABTB2, ACAD9, ACADS, ACBD4, ACER3, ACY1, ADAM15, ADAM9, ADAMTS16, ADAMTS8, ADCY6, ADIRF, AFMID, AGA, AGPAT2, AK5, AKAP11, AKAP19, ALAD, ALCAM, ALDH16A1, ALG6, ALG9, ALOX15, ALPL, ANGPTL2, ANGPTL4, ANKH, ANKRD28, ANLN, ANXA1, ANXA11, ANXA3, AP3M2, APBA3, APOA1, APOBEC3B, APOL2, APOLD1, AQP1, ARAF, ARHGAP11A, ARHGAP15, ARHGAP18, ARHGAP19, ARHGAP26, ARHGAP32, ARHGAP4, ARHGAP42, ARHGEF10, ARHGEF39, ARHGEF6, ARL2, ARPC1A, ARPIN, ARSI, ARSJ, ART3, ASF1B, ASPM, ASXL2, ATAD2, ATF5, ATL3, ATP1A2, ATP8B3, AUNIP, AURKA, AURKB, AVPI1, AZGP1, B3GAT1, B4GALNT1, B4GALNT3, BACE2, BBS1, BCL2L12, BGN, BIRC5, BIVM, BKGD, BLM, BLVRB, BMP1, BMP2K, BMP8B, BOLA1, BORA, BRCA1, BRCA2, BRI3BP, BRME1, BROX, BSPRY, BUB1, BUB1B, C14orf93, C16orf82, C1QTNF5, C1R, C1orf54, C1orf56, C21orf58, C2orf76, C4orf33, C5orf34, C6orf62, C8orf88, C9orf40, CA2, CAB39L, CAMK1, CAPN5, CASKIN2, CASP4, CASP7, CAVIN1, CBR3, CCDC102B, CCDC15, CCDC152, CCDC18, CCDC34, CCDC77, CCDC9B, CCNA2, CCNB1, CCNB2, CCNE1, CCNE2, CCNF, CD58, CD82, CD83, CDC14A, CDC20, CDC25C, CDC45, CDC6, CDC7, CDCA2, CDCA3, CDCA4, CDCA5, CDCA7, CDCA8, CDH7, CDK1, CDK18, CDKN2C, CDKN3, CDT1, CENPA, CENPE, CENPH, CENPK, CENPL, CENPM, CENPN, CENPO, CENPP, CENPQ, CENPU, CEP112, CEP19, CEP192, CEP55, CEP85, CERCAM, CFAP91, CFI, CHAF1B, CHAMP1, CHEK1, CHEK2, CHTF18, CIB1, CIDEB, CKAP2L, CKLF, CLDN1, CLDN19, CLGN, CLMN, CLN3, CLN8, CLSPN, CLSTN2, CLYBL, CNBD2, CNMD, CNN1, CNTN6, COBL, COL11A2, COL14A1, COL15A1, COL16A1, COL19A1, COL22A1, COL28A1, COL4A1, COL4A5, COL5A1, COL5A3, COL9A1, COMMD8, COPZ2, CPAP, CPT2, CPTP, CRTAC1, CRYBG3, CSGALNACT1, CSTF2, CTDSPL, CTNNA3, CTNS, CTSO, CTSV, CTXND1, CXCL16, CYB5R5, CYP27A1, CYP7B1, DAG1, DCLRE1A, DCLRE1B, DCN, DDX11, DENND11, DEPDC1, DEPDC7, DEPTOR, DHFR, DHH, DHODH, DHRS13, DHRS3, DHRS4L2, DHX34, DIAPH3, DLG1, DLGAP5, DNAAF9, DNASE2, DOCK5, DOK1, DOLK, DORIP1, DPY19L3, DSCC1, DSN1, DTL, DTX2, DUS1L, DUSP14, E2F2, E2F7, E2F8, ECT2, EED, EEF1AKMT2, EEFSEC, EEIG1, EFL1, EFNA4, EFNB1, EGFL8, EGLN2, EHD2, EIF1AY, ELAC1, ELK4, ELP4, EME1, EMP3, ENG, ENPP2, EPHA4, ERAP1, ERBB2, ERI1, ERI2, ERLIN1, ERVK3-1, ESCO2, ESPL1, ESPN, EVA1A, EXO1, F8A2, FAABTP, FAHD2A, FAM111A, FAM111B, FAM114A1, FAM156A, FAM76A, FANCB, FANCG, FBLN5, FBXO4, FBXO5, FDXR, FEN1, FGF2, FGF7, FGF9, FGL2, FHDC1, FILIP1, FIRRM, FKBP5, FKTN, FLT3LG, FN1, FNTB, FOXM1, FOXRED2, FRMD3, FRMD4B, FRMD6, FRZB, FST, FUT8, FUZ, FXYD3, FZD7, FZR1, GABRA2, GAL3ST1, GALK1, GALM, GALNS, GALNT11, GALNT18, GALNT7, GAS2L1, GAS2L3, GASK1B, GBA1, GBP1, GCNT1, GDPD5, GEN1, GFPT2, GFRA3, GINS1, GINS2, GINS3, GLI4, GLIPR2, GLRB, GMPPB, GNG11, GNG12, GPC3, GPER1, GPX8, GTF2A1, GTF2H4, GTSE1, H2AC16, H2AC17, HAUS2, HAUS8, HBA1, HBA2, HBEGF, HBQ1, HEMK2, HEPH, HES4, HEXA, HEY1, HEY2, HIGD1A, HIRIP3, HJURP, HLA-B, HMMR, HPS5, HSPA12A, HSPA2, HSPB6, HSPG2, HTATIP2, HTRA1, HUNK, ICMT, IDE, IER3IP1, IFI27L1, IFI35, IFI44, IFI6, IFIT1, IFIT2, IFIT3, IFT38, IFT80, IGFBP6, IGFBP7, IGSF11, IL17RE, INCENP, INTU, IQCJ-SCHIP1, IQGAP2, IQGAP3, IRAK4, IRF3, ISY1, ITGB3, ITGB4, ITGB8, ITIH5, ITPR3, JADE1, JAG1, JAK2, JAM2, JDP2, KANK2, KANK4, KAT2A, KBTBD3, KCNE4, KCNMB4, KDELR3, KDM5D, KHNYN, KIAA1755, KIF11, KIF14, KIF15, KIF18A, KIF18B, KIF1C, KIF20A, KIF20B, KIF23, KIF2C, KIF4A, KIFC1, KIRREL2, KIRREL3, KITLG, KLHL27, KNL1, KNSTRN, KYAT3, L1TD1, L3HYPDH, LACTB2, LAMA2, LAMP5, LDLRAP1, LGALS3, LGALS3BP, LHFPL2, LIAT1, LIG1, LIMCH1, LIMS2, LIN54, LIN9, LMCD1, LMF1, LMO7, LMTK1, LOXL2, LPAR1, LPIN2, LPL, LRIF1, LRIG1, LRMDA, LRP10, LRR1, LRRC3, LRRC4, LRRC8C, LRRCC1, LRRTM1, LST1, LTBP4, LYPD1, LYRM7, MAD2L1, MAF, MAL, MAL2, MAMDC2, MAMSTR, MAOA, MAOB, MAP6D1, MAP7D3, MAPDA, MARCHF3, MASTL, MATN2, MBD2, MBD4, MBP, MCM2, MCM6, MDP1, ME3, MEGF10, MEGF8, MELK, MELTF, METTL27, METTL4, MFGE8, MGST2, MIA, MIF4GD, MIGA2, MIPEP, MITF, MKI67, MND1, MNS1, MOV10, MPP1, MRPL53, MRPS17, MSH5, MT1E, MT1F, MT1X, MTARC2, MTHFSD, MVK, MX1, MXD3, MYBL2, MYL9, MYO15B, MYO3A, MYOZ1, NAB2, NAGA, NAGLU, NAPEPLD, NAV2, NAV3, NBPF26, NCAPD2, NCAPG, NCAPG2, NCAPH, NCAPH2, NDC80, NDE1, NDST1, NDUFA9, NEBL, NEIL3, NEK6, NEMP1, NEMP2, NEURL1B, NFATC2IP, NFATC4, NFKB1, NFKB2, NIBAN1, NID2, NMI, NMT1, NMU, NPAT, NPB, NPIPA1, NPLOC4, NPW, NQO2, NR1H2, NR2C2AP, NR2F1, NRF1, NRXN3, NSF, NSUN7, NTM, NTRK2, NTRK3, NUF2, NUP85, NUSAP1, NXPE3, NXT2, OGFOD2, OIP5, OLFML2A, OLFML2B, OPHN1, ORC1, ORC6, OSGEPL1, OSMR, P2RX6, P3H2, P4HA2, PACS1, PACSIN3, PARD3B, PARP16, PARPBP, PASK, PBK, PC, PCBD2, PCDH7, PCLAF, PCNX3, PCTP, PCYT1A, PDGFC, PDK4, PEAK1, PHF19, PHOSPHO2, PI4K2B, PI4KB, PIEZO1, PIEZO2, PIGB, PIGG, PIGK, PIGO, PIK3CA, PILRB, PIMREG, PKMYT1, PLAAT3, PLAUR, PLCXD1, PLEKHA4, PLEKHB1, PLK1, PLK4, PLP2, PLSCR4, PLTP, PLXDC2, PMP2, PNPO, POC1A, POC1B, POFUT3, POGLUT3, POLD1, POLD3, POLH, POLQ, POLR3F, PON2, PPARA, PPIC, PPM1M, PPP1R1C, PPP1R3E, PPP2R3B, PPT2, PRADC1, PRC1, PRDM16, PRELID2, PREX1, PRIMA1, PRKD3, PROS1, PRPS2, PRR11, PRRG4, PRRT1, PRSS12, PRSS23, PRXL2C, PSMA2, PSMB8, PSMB9, PSMC3IP, PSRC1, PTPRD, PTPRE, QNG1, QSOX1, RAB20, RAB31, RAB38, RACGAP1, RAD51AP1, RAD51B, RAD54B, RAD54L, RARRES1, RASIP1, RASL12, RASSF7, RAVER1, RBAK, RBBP8, RBM15, RCC1, RCN3, RDH10, RDM1, RECQL, REEP4, RELN, RELT, REM1, RETSAT, REXO5, RFC3, RFLNA, RFLNB, RGCC, RGMA, RGS10, RGS9, RHBDF1, RHOJ, RIBC2, RNASE1, RNASE4, RNF135, RNF180, RNF26, RNFT1, RNFT2, ROBO3, ROCK2, RP2, RPS4Y1, RRAS, RRM2, RTKN2, RUMY1, RUMY3, RXRG, S100A4, S1PR3, SACK1D, SAMHD1, SAPCD2, SAXO6, SBSPON, SCLT1, SCML1, SCN7A, SCPEP1, SCUBE2, SDC4, SEC14L5, SEMA3G, SEPHS1, SERINC5, SERPINA5, SFI1, SFR1, SFXN2, SGCE, SGO1, SGO2, SH2D4A, SH3BP5, SH3D19, SH3KBP1, SHCBP1, SHMT1, SHQ1, SIPA1L2, SIX5, SKA1, SKA3, SKIC2, SLC10A7, SLC1A4, SLC1A5, SLC25A10, SLC25A40, SLC30A6, SLC35A2, SLC39A3, SLC39A9, SLC45A3, SLC4A2, SLC61A1, SLC9A8, SLF1, SLIT2, SLITRK5, SMAD3, SMCO4, SMIM10, SMIM11, SMIM30, SMIM5, SMYD4, SNAPC5, SNUPN, SNX24, SORBS1, SORBS2, SORCS2, SOSTDC1, SOX13, SOX3, SOX8, SP100, SP110, SPA17, SPATA6, SPC24, SPC25, SPHK1, SPIN4, SPMIP5, SPON2, SPOUT1, SPP1, SRCIN1, SREBF1, SRGAP2B, SRGAP2C, SRPX, SSC5D, SSPN, ST6GALNAC2, STIL, STOX1, STRADA, STRN, SULF2, SUV39H2, SV2B, SWSAP1, SYNM, SYNPO, SYS1, SYT10, TACC3, TAF1B, TAF5, TAFA5, TAP1, TAPBP, TBC1D31, TBC1D4, TBL2, TCF19, TCIM, TCTN1, TEDC2, TEX261, TEX30, TFPI2, TGFBR3, THBS1, THBS3, TIFA, TIMELESS, TINAGL1, TK1, TLCD4, TLL2, TMC6, TMEM107, TMEM132B, TMEM135, TMEM170A, TMEM176B, TMEM191C, TMEM200B, TMEM214, TMEM245, TMEM35B, TMEM38A, TMEM38B, TMEM45A, TMEM62, TMEM8B, TNC, TNFAIP1, TNFRSF12A, TNS1, TOM1L1, TONSL, TOP2A, TOR3A, TPP1, TPPP3, TPX2, TRADD, TRAIP, TRAPPC13, TRIM35, TRIM38, TRIM41, TRIM47, TRIM52, TRIM59, TRIM68, TRIOBP, TRIP13, TROAP, TSLIG3C, TSPAN11, TSPAN15, TSPAN18, TSPAN9, TTK, TUBB6, TUBGCP3, TUBGCP5, TULP3, TXNDC11, TXNDC5, TYK2, TYRO3, UBE2C, UBE2D4, UGGT1, UGT8, UHRF1, URGCP, USP37, USP40, USP6NL, UTP14C, UTRN, VAMP5, VANGL1, VEGFB, VGLL3, VPS13D, VPS18, VPS33A, VSTM4, VWA1, WBP1L, WDFY1, WDHD1, WDR5B, WDR62, WDR76, WIPF1, WWC1, WWOX, WWP1, XKR4, XKR5, XRCC3, XYLB, ZBTB12, ZBTB14, ZBTB40, ZBTB44, ZBTB5, ZBTB7A, ZBTB9, ZC3H10, ZCCHC4, ZDHHC5, ZDHHC6, ZFP1, ZFY, ZGRF1, ZMYM1, ZNF233, ZNF239, ZNF267, ZNF311, ZNF317, ZNF343, ZNF367, ZNF410, ZNF416, ZNF441, ZNF488, ZNF551, ZNF578, ZNF584, ZNF595, ZNF596, ZNF610, ZNF624, ZNF675, ZNF681, ZNF697, ZNF718, ZNF853, ZNF865, ZNF90, ZNF99, ZWILCH, ZWINT
Column: EMS211310-supplement-Table_S1.xlsx-C7-Proliferating_Schwann

Genes (372): ABCA3, ABCB1, ABCC8, ABCG1, ACBD5, ACHE, ACSS2, ACTL6B, ADAM22, AKAP1, AKR1C1, AKR1C2, ALCAM, AMPH, ANK3, ANKS1A, APBB3, ARFGEF3, ARG2, ARHGDIG, ARHGEF28, ARL4C, ASGR1, ASIC1, ASTN1, ASTN2, ATP13A2, ATP1A3, ATP6V1G2, ATP7A, ATP8A2, B3GNT4, BBC3, BCAS4, BOK, BRSK1, C11orf96, C1orf216, CACNA2D3, CACNB1, CACNB3, CADPS, CALY, CAMK2B, CAMSAP3, CARMIL2, CDK5R2, CDKN2D, CELF4, CELF5, CEND1, CHRFAM7A, CHST1, CHST8, CIB2, CKMT1A, CLSTN3, CNIH2, CNR1, CNTN1, CORO1A, COX7A1, CPLX1, CPLX2, CTIF, CTXN2, CXCR4, CXXC4, CYB561, CYGB, DCLK1, DENND6B, DIABLO, DIPK1A, DIRAS1, DLGAP1, DMTN, DNAJC25-GNG10, DNER, DNM3, DOC2B, DPF1, DPP6, DPYS, DUSP26, EFNA3, EFNB3, EGLN3, EID2B, EIF4E3, ELAVL2, ELMO1, EML5, ENTPD3, EPB41L1, EPB41L3, ERC2, ETNK2, F12, F8A1, FABP3, FAIM2, FAM110B, FAM174B, FAM219A, FAM241B, FAM89A, FAR2, FAXC, FBXL16, FBXO31, FBXW8, FECH, FGF10, FN3K, FNDC4, FRY, FSTL5, GABRA3, GATA3, GCHFR, GLT1D1, GNAO1, GNB5, GNE, GPR22, GPR27, GPRIN1, GRIA2, GRIA3, GRK5, GRM8, GVQW3, HAGHL, HCN3, HENMT1, HES4, HHIP, HID1, HMGCLL1, HOXB5, HOXD1, HRK, HSD11B1L, HTR3A, HTR7, ICA1, INPP1, ISL1, ISLR2, JPH4, KCNK10, KCNK3, KCNMA1, KIF5A, KLC2, KLHDC9, KLHL5, KLRG1, LAYN, LIN7B, LINGO1, LINGO2, LIX1, LRFN2, LRRC24, LRRC8B, LTK, LUZP2, LY6H, LZTS3, MACROD2, MAGEE1, MAGI2, MANEAL, MAP6, MAP7, MAP7D2, MAPK8IP1, MAPK8IP2, MARCHF1, MARK1, MAST1, MCHR1, MEIS3, MPP2, MPP3, MTMR6, MTMR7, MTUS1, MXRA7, MYT1L, NACAD, NALCN, NANOS1, NAPG, NCDN, NCS1, NELL1, NHSL3, NIPA1, NMNAT2, NOVA2, NPB, NPM2, NRCAM, NRG1, NRG2, NRP1, NSG2, NT5E, NTNG1, NUBPL, NYAP1, NYAP2, OGDHL, OSTM1, PACRG, PAK3, PAK5, PDE10A, PEG3, PENK, PFKP, PGAM2, PHYHIPL, PIANP, PIRT, PITRM1, PLD5, PLPP4, PLPPR2, PLPPR3, PLPPR5, PLXNC1, PNCK, PNMA2, PNMA6A, PORCN, POU2F2, PPEF1, PPM1E, PPP1R13B, PPP1R1A, PPP2R2B, PPP2R5B, PRKAR2B, PRKCZ, PRSS3, PRUNE2, PSD, PSD3, PTGER3, PTPRN, PTPRR, RAB15, RAB3B, RAB6B, RASGEF1B, RCAN2, RCAN3, REEP1, REEP2, RET, RFTN1, RGS11, RGS17, RGS4, RGS7, RGS9, RIC3, RIMBP2, RIMS1, RIMS2, RPH3AL, RPS6KA2, RPS6KL1, RTN2, RUFY2, RUNDC3B, RXYLT1, RYR2, SAMD14, SCAMP5, SCD5, SCML4, SCN2A, SCN3A, SCN3B, SEMA4D, SEMA4F, SEPTIN3, SEZ6L, SH2B2, SH2D3C, SH3GL2, SH3GL3, SHANK2, SLC10A4, SLC16A3, SLC17A5, SLC18A2, SLC18A3, SLC2A3, SLC37A1, SLC38A1, SLC4A8, SLC5A7, SLC8A1, SLC9A7, SLCO3A1, SMIM18, SMPD3, SNAP91, SNCG, SNX10, SOBP, SORL1, SPINT2, SPOCK1, SPTBN2, SRGAP1, SRRM3, SST, ST8SIA2, STAMBPL1, STK32C, SULT4A1, SV2A, SVOP, SYBU, SYN1, SYN3, SYNGR3, SYNPO2, SYT17, SYT4, SYT5, TAC3, TANC2, TBX20, TCEAL2, TG, TH, TMEFF2, TMEM108, TMEM120A, TMEM130, TMEM145, TMEM200C, TMEM255A, TMEM255B, TMEM54, TMOD1, TOX2, TPD52, TPPP3, TRIM36, TRIM67, TRPV2, TSPAN7, TTC39C, TTC9B, UNC5D, VAT1L, VSTM2A, VSTM2L, VWA5A, ZCCHC12, ZFR2, ZNF282, ZNF804A
Column: EMS211310-supplement-Table_S1.xlsx-C7-SST_neuron

Genes (231): ADAM12, ADGRG6, AIRIM, ANLN, ANP32E, ARAP2, ASF1B, ASPM, ATAD2, ATAD5, AURKB, BAG3, BARD1, BCAR3, BCAT1, BCL2L12, BIRC5, BUB1, CALCB, CCDC117, CCDC18, CCDC34, CCN2, CCNA2, CCNB1, CCNB2, CDC20, CDC6, CDCA2, CDCA3, CDCA4, CDCA5, CDCA7, CDCA7L, CDCA8, CDK1, CDK2, CDKN3, CDT1, CENPA, CENPE, CENPF, CENPH, CENPK, CENPM, CENPN, CENPO, CENPU, CENPW, CHAF1A, CHEK1, CIP2A, CKAP2, CKAP2L, CLSPN, CMTM7, CRB1, CRYM, CTH, DBF4, DEPDC1, DEPDC1B, DHFR, DIAPH1, DIAPH3, DLGAP5, DNAAF5, DNAJA4, DNAJB4, E2F1, ECT2, EFCAB11, ELK3, EMILIN1, ENC1, ERBB4, EYA1, EZH2, FANCI, FBXO5, FEN1, FILIP1L, FLRT1, FOXM1, FOXP2, FZD1, GGA2, GGCT, GINS2, GJC1, GLI3, GMNN, GTSE1, H1-1, H1-5, H2AC11, H2AC13, H2AC14, H2AC20, H2BC9, H3C2, HELLS, HEYL, HJURP, HOOK1, HSPA6, IER5, IMPA2, INCENP, INSC, ITGA4, ITGB3BP, KCNK2, KDR, KIF11, KIF15, KIF16B, KIF20A, KIF20B, KIF23, KIF2C, KIF4A, KIFC1, KNL1, LHFPL2, LRP5, LRR1, LYAR, MAD2L1, MAFF, MCM2, MCM3, MCM4, MCM6, MDFIC, MELK, MGST1, MIS18A, MIS18BP1, MKI67, MND1, MNS1, MTAP, MTERF3, MXD3, MYBL2, MYO10, NCAPD2, NCAPG, NCAPH, NDC80, NDE1, NET1, NOTCH1, NOX4, NPR3, NUF2, NUSAP1, OAF, ORC6, PARPBP, PBK, PCNA, PCSK5, PHF19, PHLDB2, PIMREG, PKMYT1, PLK1, POC1A, POLA2, POSTN, PPIF, PRIM2, PRSS56, PSRC1, PTTG1, RACGAP1, RAD51AP1, RBM38, REEP4, RFC4, RLBP1, RMI2, RNASEH2A, RNF157, RRS1, RTKN2, RUBCNL, SACK1D, SCRG1, SFRP2, SGO1, SGO2, SLC15A3, SLC16A1, SLC1A5, SMC2, SNTB1, SPAG5, SPC24, SPC25, STXBP6, SUV39H2, SVIP, TAC1, TACC3, TCF7L1, TFAP2B, TGFB2, TIMELESS, TK1, TMEM51, TNFRSF19, TOP2A, TP53, TPD52L1, TPX2, TRIM9, TRIP13, TROAP, TYMS, UBE2C, UBE2T, UHRF1, VRK1, WDHD1, WEE1, YAP1, YBX3, ZWINT
Column: EMS211310-supplement-Table_S1.xlsx-C7-Schwann_precursor

Genes (53): ABCB1, AKAP6, APC2, ARHGEF28, ARHGEF3, ARID3B, ATRNL1, BTBD8, CDK5R1, CDK5R2, CHODL, CLCN4, CNGB1, CNTNAP2, COXFA4L2, CPT1C, CXADR, EPS8L1, FBP1, FNDC5, GPR22, HID1, HMX2, HS3ST5, IGFBPL1, IGLON5, MAB21L2, MTMR7, MYT1, NRSN1, NXPH4, NYAP2, OLFM3, PHYHIPL, PLEKHA6, POU2F2, PPP1R1A, REM2, RPS6KL1, SGIP1, SLC5A7, SNX10, ST6GAL2, ST7, STX1A, SYNPO2, TAC3, TLE6, TM4SF4, TRIM36, TSHZ3, VSTM2A, YPEL4
Column: EMS211310-supplement-Table_S1.xlsx-C7-TM4SF4_CHODL_neuron

Genes (121): ACTL6B, AKR1C1, AKR1C2, AMER2, ARHGEF28, ARL4C, B3GNT4, BAIAP2, BBC3, CARMIL2, CASTOR2, CDK5R2, CELF4, CELF5, CHST1, CLCN4, DIRAS2, DLGAP1, DNER, DNM3, DPF1, DPP6, DTNA, DUSP26, EFNA3, ELAVL2, ELMO1, ENHO, ENTPD3, EPS8L1, ERC2, FAM241B, FSTL5, GATA3, GCHFR, GLCCI1, GNB5, GPR137C, GPR22, GPRC5B, GRIA3, GRM8, HMGCLL1, HOXB5, HRK, HTR3A, ICA1, ISL1, ISLR2, KCNQ5, LINGO2, MAB21L2, MAPT, MARCHF1, MPP2, MPP3, MTUS1, NALF1, NOS1AP, NTNG1, OGDHL, PAK3, PENK, PIANP, PIRT, PLD5, PLPP4, PLPPR5, PNMA2, PNMA6A, POU2F2, PPP2R5B, PRSS3, PTGER3, PTGFR, PTPRG, RAB6B, RADIL, RASA4B, REEP1, REM2, RFTN1, RGS7, RND2, RYR2, SAMD14, SCML4, SCN2A, SCN3A, SEMA4F, SEZ6L, SH2D3C, SH3GL2, SLC18A3, SLC1A6, SLC2A1, SLC35G2, SLC38A1, SLC5A7, SMIM18, SORL1, SPINT2, ST7, SYNPO2, SYT5, TAC3, TG, TM4SF4, TMEM130, TMEM200C, TMOD1, TOX2, TSHZ3, TTC9B, VASH2, VSTM2A, VSTM2L, YPEL4, ZCCHC12, ZFHX2, ZFR2
Column: EMS211310-supplement-Table_S1.xlsx-C7-TM4SF4_PENK_neuron

Genes (21): ACTB, ASCL1, CHGA, COXFA4L2, CYTL1, FMO2, FOXJ1, GHRL, GRP, KRT4, KRT5, MUC4, MUC5B, NEUROD1, SCGB1A1, SCGB3A1, SCGB3A2, SERPINA1, SOX9, TESC, TP63
Column: EMS211310-supplement-Table_S5.xlsx-qRT-PCR-Gene

Paper: PMC7618435 (part 11 of 11)
